Paper: PMC11216401
Source: Rummagene, which extracts columns of genes from supplementary tables. Genes are given as human symbols even where the study used another organism, and not in the table's order.

Column: Supplemental_figures.pdf-1-ADAM15
Genes (7): ADAM19 BAX BEX1 BGN BMP1 BMP4 ANKLE2

Column: Supplemental_figures.pdf-1-COL5A3
Genes (6): DCTN1 DNMT1 DNMT3B DUXA COL6A2 COL6A1

Column: Supplemental_figures.pdf-1-HYOU1
Genes (7): ITGA10 KDM4E KLF17 IFIT3 IFITM1 ITGA11 KHDC1L

Column: Supplemental_figures.pdf-1-MFAP4
Genes (7): MMP14 MTCH1 MMP19 MYDGF MYH3 MYH7 MYH6

Column: Supplemental_figures.pdf-1-PRAMEF19
Genes (7): RFPL1 RBBP6 PRR15 RBP7 RFPL2 PTX3 PRAMEF20

Column: Supplemental_figures.pdf-1-TCAP
Genes (7): TWIST1 TGFBR1 WFS1 TGFB1 TRIM72 VMO1 TTN

Column: Supplemental_figures.pdf-1-CCNA1
Genes (7): COL4A1 CCNB1 CDK1 CITED2 COL4A2 CCND2 COL18A1

Column: Supplemental_figures.pdf-1-EIF2AK3
Genes (7): GSN HSPA5 HOXA11 FAS H3Y1 GREM1 FADD

Column: Supplemental_figures.pdf-1-LAMB1
Genes (7): LAMB2 LAMC1 LOXL3 LOXL2 LRATD1 LOX LOXL1

Column: Supplemental_figures.pdf-1-MYL3
Genes (6): NEB MYMX PDGFA MYOG NOG PCOLCE

Column: Supplemental_figures.pdf-1-SEC31A
Genes (7): SMPX SMCHD1 SOX4 NHERF2 SERPINE1 SLC38A1 SERPINE2

Column: Supplemental_figures.pdf-4-KLF17
Genes (12): LRIF1 TWIST1 IFITM2 PRAMEF12 WFS1 RBP7 FAS HOXA11 FADD NHERF2 ADAM15 H3Y1

Column: Supplemental_figures.pdf-5-B_IFITM1_RFPL1RFPL2DUXB
Genes (5): VMO1 MFAP4 ZNF705G ZNF280A TCAP

Column: Supplemental_figures.pdf-11-KLF17
Genes (22): SOX9 HOXA11 ADAM15 H3Y1 FADD ITGA10 CCNB1 DNMT1 TWIST1 SMPX RBP7 WIPI1 WFS1 LEUTX NOG MSC COL5A3 NHERF2 LRIF1 IFITM2 KHDC1L FAS

Column: Supplemental_figures.pdf-12-Unnamed_0
Genes (35): HYOU1 MYMX GSN HSPB8 LAMC1 TRIM72 ACTN2 RFPL4B KLHL41 COL5A1 KHDC1L CCNA1 IGFBP3 FN1 H3Y1 TTN KDM4E SLC34A2 SEC31A MYDGF HSPA5 MMP2 DCTN1 MYH7 ACTA1 ZSCAN4 COL6A1 RPN2 NEB LEUTX COL5A2 MYH3 MYOG MTCH1 GREM1

Column: Supplemental_figures.pdf-12-Unnamed_1
Genes (33): ITGA11 CASQ2 MYH8 RPN2 DCTN1 TRIM72 ACTA1 HYOU1 GSN TNNI2 CITED2 MMP14 ACTN2 IGFBP3 SLC34A2 MYH3 LAMA5 MMP2 MTCH1 MYMX GREM1 TTN MYOG FN1 COL4A1 SEC31A COL5A2 ANKLE2 HSPA5 MYOM3 COL6A2 HSPB8 NEB

Column: Supplemental_figures.pdf-13-Unnamed_1
Genes (14): MYOG SEC31A LEUTX FN1 RFPL4B ACTN2 H3Y1 HSPA5 MMP2 NEB MMP14 GSN COL6A1 TTN

Column: Supplemental_figures.pdf-13-Unnamed_4
Genes (13): WIPI1 RBBP6 COL8A1 LOXL2 MSC NHERF2 COL18A1 DNMT1 LRIF1 BAK1 SMPX SERPINE1 NOG

Column: Supplemental_figures.pdf-13-Unnamed_5
Genes (13): ATF6B MYOM3 NCOA3 COL18A1 SMCHD1 SERPINE1 TGFB1 SOX9 SLC38A1 BMP1 SMPX CASQ2 LOXL2

Column: Supplemental_figures.pdf-13-Unnamed_6
Genes (11): H3Y1 SERPINE2 LEUTX COL8A1 MSC WIPI1 RFPL4B PRAMEF12 SMCHD1 RBBP6 NCOA3

Column: Supplemental_figures.pdf-14-SERPINE2
Genes (15): WFS1 MMP19 FADD ZNF296 FAS DNMT1 COL18A1 HOXA11 ITGA10 LOXL2 LRIF1 KLF17 LMOD2 SOX9 IFITM2

Column: Supplemental_figures.pdf-15-EIF2AK3
Genes (22): ZNF705G ZNF296 IFITM1 DUXA PRAMEF19 MYL2 VMO1 ZNF596 LOX PRAMEF12 BMP4 SLC34A2 LRATD1 BEX1 KLF17 ZSCAN4 CCNA1 RBP7 DNMT3B TCAP MFAP4 CD70

Column: Supplemental_figures.pdf-15-BMP4
Genes (21): COL8A1 MSC IFITM2 LOXL3 EIF2AK3 RFPL2 NHERF2 RBP7 TWIST1 HOXA11 BGN NOG FAS PTX3 DNMT3B IFIT3 MYL3 NKX2-5 MYL2 PCOLCE FADD

Column: Supplemental_figures.pdf-15-ZNF280A
Genes (18): DUXB PRAMEF19 PTX3 LOX BGN PTAR1 MYH6 NHERF2 CCND2 MYL2 TAF11L11 KDM4E IFIT3 PRAMEF20 NKX2-5 PRR32 TWIST1 DUXA

Column: Supplemental_figures.pdf-16-HSPA6_TAF11L11
Genes (6): SLC14A1 MYH6 RFPL1 CXCL1 KHDC1L H3Y1

Column: Supplemental_figures.pdf-17-Unnamed_0
Genes (6): CCNL1 ATF6B ADAM19 LOXL1 MYDGF XBP1

Column: Supplemental_figures.pdf-17-Unnamed_1
Genes (6): RBBP6 LAMB1 ZNF296 LAMB2 ANKLE2 PRAMEF20

Column: Supplemental_figures.pdf-17-Unnamed_2
Genes (5): TGFBR1 BAX ADAM19 TGFB1 XBP1

Column: Supplemental_table_S1.xlsx-Sheet1_3-Unnamed_1; Supplemental_table_S1.xlsx-Sheet1_3-Unnamed_2
Genes (138): MFAP4 PTX3 MYH3 HYOU1 CDK1 MYDGF RFPL2 TIMP3 GDF15 CCND2 LAMB2 MSC GREM1 RFPL4B HSPA6 COL6A2 ADAM19 MMP2 FAS PDGFA RBP7 LEUTX COL5A1 HOXA11 FN1 PTAR1 MYMX TNNI2 NCOA3 ITGA11 DUXA CITED2 MYL2 MMP19 MMP14 ACTA1 ZNF296 CD70 BGN NKX2-5 MEF2C WIPI1 LAMA5 TGFB1 DNMT1 ZSCAN4 RPN2 ACTN2 CCNA1 WFS1 LAMC1 COL8A1 LOXL2 YIF1A PRAMEF12 PRR15 ZNF280A KLF17 MYOM3 MTCH1 COL5A3 LOXL1 IFIT3 SERPINE1 SMCHD1 XBP1 TAF11L11 GSN NHERF2 RBBP6 EIF2AK3 IFITM1 CXCL1 HSPB8 IGFBP3 VMO1 TGFBR1 MYH7 LRATD1 DNMT3B BMP4 ATF6B DUXB SERPINE2 LMOD2 PNRC2 PRR32 COL4A2 BAK1 NEB COL18A1 COL4A1 MYH6 KHDC1L SLC34A2 TRIM72 ZNF705G CCNL1 NOG FADD TWIST1 CCL2 TCAP ADAM15 SLC38A1 PRAMEF20 SLC14A1 COL6A1 CASQ2 ZNF596 PRAMEF19 CCNB1 LAMB1 MYOG ITGA10 COL5A2 KDM4E LOXL3 RFPL1 SMPX ANKLE2 TTN LOX SEC31A BAX HSPA5 BMP1 SOX4 BEX1 IFITM2 H3Y1 PCOLCE MYL3 MYH8 SOX9 DCTN1 LRIF1 KLHL41
